Paper: PMC5896562 (part 21 of 67)
Gene lists read by software from the paper's tables and supplementary files (Rummagene). Names were converted to human gene symbols, whatever the organism studied; row order is not kept.

Column: NIHMS882515-supplement-Supp_Table_4.xlsx-GSEA_Genesets_Analyzed-MRPS17
Caption: to annotate differentially enriched biological pathways (Fig. 2b, c, Extended Data Fig. 4, and **Supplementary Table 4a–f**)
Genes (1539): AAK1, AATF, ABAT, ABCA2, ABCD1, ABCE1, ABCF2, ACADSB, ACAT1, ACAT2, ACKR3, ACSL3, ACSM3, ACTB, ACTG1, ACTN4, ACTR3, ACVR1, ACYP1, ADA2, ADAM17, ADAM9, ADAR, ADCY3, ADCY7, ADCY8, ADCY9, ADD1, ADD3, ADGRV1, AGFG1, AHCY, AHNAK, AIFM2, AIMP1, AK1, AK2, AK3, AKAP12, AKAP7, AKAP8, AKAP9, AKT1, AKT1S1, ALCAM, ALDH18A1, ALDH3A2, ALDH3B1, ALDH4A1, ALDH6A1, ALDH9A1, ALDOA, ALKBH7, AMIGO2, AMOTL2, ANAPC10, ANG, ANKH, ANKRD46, ANP32B, ANXA1, ANXA4, ANXA6, AP2S1, AP3D1, APBA1, APBB2, APH1A, APOC1, APOC2, APOE, APOL6, APPL2, APRT, AR, ARF4, ARFGAP1, ARFGEF1, ARFIP2, ARHGAP18, ARHGAP31, ARHGDIB, ARHGEF10L, ARHGEF11, ARHGEF12, ARHGEF17, ARHGEF40, ARHGEF7, ARID3A, ARL1, ARLN, ARMCX5, ARRDC3, ARSI, ASAP2, ASB1, ASB6, ASF1A, ASPA, ASS1, ASTN2, ATF3, ATF4, ATL3, ATP1B1, ATP2A2, ATP2B4, ATP5F1A, ATP5F1C, ATP5F1D, ATP5MC1, ATP5MC3, ATP5ME, ATP5MF, ATP5PD, ATP6V0B, ATP6V0E1, ATP6V1C1, ATR, AURKA, B3GALT4, B4GALT4, B9D1, BAALC, BABAM2, BACE1, BAD, BARD1, BAX, BBOX1, BCAR1, BCAT2, BCKDHB, BCKDK, BCL10, BCL2, BCL6, BEX3, BFAR, BFSP1, BHLHE40, BID, BIK, BIRC5, BLVRB, BMP2, BMP6, BMP8A, BNIP1, BPNT1, BRCA1, BRD2, BRD3, BRIP1, BRSK1, BRSK2, BST2, BTG2, BUB1, BUB3, BUD31, BZW1, C1QBP, C2, C4orf46, C5, C5orf15, C5orf34, CACYBP, CALM1, CALML4, CALU, CAMKK2, CAND1, CAPN1, CARD8, CASD1, CASP4, CAST, CAT, CBL, CBLB, CBS, CBX1, CCDC28B, CCDC86, CCDC88A, CCDC9, CCN2, CCNA2, CCNB1, CCNB2, CCND3, CCNE1, CCNG2, CCNH, CCNL1, CCS, CCT4, CD151, CD276, CD36, CD46, CD81, CD82, CD9, CDC14A, CDC14B, CDC20, CDC25A, CDC25B, CDC34, CDC40, CDC42EP3, CDC42EP5, CDC6, CDCA2, CDCA5, CDH11, CDK14, CDK18, CDK4, CDK5, CDKN1A, CDKN1B, CDKN1C, CDT1, CEBPD, CELF2, CENPU, CENPV, CEP55, CEP63, CEP72, CEP76, CFL1, CHAF1A, CHD3, CHD9, CHEK1, CHEK2, CHMP1A, CHMP4A, CHST12, CHST7, CIAO1, CITED2, CKAP5, CKS2, CLCN3, CLCN4, CLN3, CLPTM1L, CLSTN1, CNOT8, CNTNAP1, COL12A1, COL2A1, COL5A2, COL6A2, COMMD1, COPB2, COPG2, COX15, COX4I1, COX6C, COX7A2L, COX8A, CPSF2, CRIP1, CRYM, CRYZ, CSNK1A1, CTBP2, CTC1, CTNNAL1, CTNS, CTSF, CWF19L1, CXCR4, CYC1, CYFIP1, CYTH2, DAXX, DBI, DCC, DCLRE1C, DCP2, DCTN1, DCTN3, DCX, DDX18, DDX25, DDX3X, DDX52, DDX56, DECR2, DENND2A, DENND5B, DEPDC1, DEPDC5, DERL1, DFFA, DHCR24, DHCR7, DHFR, DIABLO, DIPK1B, DKK3, DLG1, DLG4, DLX1, DMPK, DMRT2, DMRTA1, DNAAF3, DNAJB5, DNAJB9, DNAJC12, DNAJC13, DNAJC4, DNAJC6, DNAJC7, DNASE1, DNASE2, DNMT3A, DOCK1, DOCK9, DOP1B, DPM1, DPP7, DRAM1, DSCC1, DSTN, DTL, DTYMK, DUSP1, DUSP22, DUSP3, DUSP6, DUSP9, DVL3, DYNLL1, DYRK3, E2F1, E2F5, EAF2, ECHDC2, ECPAS, ECT2, EEF1A1, EEF1AKMT2, EEF2, EEF2K, EEIG1, EFNA4, EGR1, EGR2, EHD1, EI24, EIF1, EIF1B, EIF2AK2, EIF2S1, EIF3A, EIF3C, EIF3D, EIF3F, EIF3J, EIF4A1, EIF4B, EIF4G3, EIF5, ELF1, ELOA, ELOVL5, ELOVL7, EMID1, EMILIN2, EML2, EMP3, ENC1, ENPP2, ENTREP3, EPB41, EPRS1, ERCC3, ERCC4, ERCC5, ERCC6, ETFA, ETNPPL, ETS2, EXOSC9, EXT1, EXTL2, EYA1, F11R, F3, FAAP20, FABP5, FADS2, FADS3, FAH, FAM114A2, FAM234B, FAM3A, FAM91A1, FANCE, FANCG, FANCI, FAR1, FBN2, FBXO27, FBXO28, FBXO3, FBXO4, FBXO43, FCGRT, FDFT1, FDPS, FERMT1, FERMT2, FGF2, FGFR4, FHL1, FHOD3, FKBP14, FKBP1A, FKBP1B, FKBP2, FN1, FNDC3B, FOSB, FOSL1, FOXM1, FOXO3, FRAT1, FRZB, FSTL1, FSTL3, FZD3, GAB1, GABARAPL1, GABRA5, GADD45A, GADD45B, GAK, GAL3ST4, GALE, GAS7, GBA2, GCH1, GCNT1, GDF11, GDI1, GDI2, GEMIN2, GEMIN5, GEMIN8, GGH, GGT1, GINS1, GINS3, GJA1, GJA3, GLA, GLCCI1, GLUD1, GMCL1, GMDS, GMNN, GNAQ, GNB5, GNE, GNG12, GNG2, GNG7, GNPDA1, GNPNAT1, GNPTAB, GNS, GOLGA5, GOLGB1, GOLT1B, GOSR2, GOT1, GPAA1, GPAM, GPC3, GPCPD1, GPD1L, GPR19, GPRASP3, GPSM2, GPX1, GPX3, GPX8, GRB10, GRIK2, GRIN2B, GRINA, GRN, GSDMD, GSE1, GSS, GSTM1, GSTP1, GTF2H1, GTF2H5, GUCY1B1, GUSB, GYS1, H2AX, H2AZ1, H2BC12, H2BC13, H3-3B, H3C11, H3C2, H3C6, H4C2, H4C3, H4C5, HACD1, HACD2, HADH, HADHB, HARS1, HCFC1R1, HDAC1, HDAC10, HDAC2, HDAC6, HDAC9, HDGF, HDGFL3, HELZ, HEXB, HEXIM1, HIF1A, HIP1R, HIVEP2, HK2, HLA-B, HLA-C, HLA-DRA, HLA-E, HLA-F, HLF, HM13, HMGB2, HMGB3, HMGCL, HMGCR, HMGN3, HMGN5, HMMR, HNRNPA0, HNRNPH2, HNRNPUL1, HPCAL1, HPS1, HPS3, HRAS, HS6ST2, HSD17B11, HSD17B12, HSF2BP, HSP90B1, HSPA12A, HSPA1A, HSPA1B, HSPA2, HSPA6, HSPA9, HSPE1, HTATSF1, HVCN1, HYCC1, HYOU1, IAH1, ICAM1, ICAM2, ID4, IDH1, IDH3B, IDS, IER5, IFI44, IFIT1, IFIT2, IFIT3, IFITM1, IFITM3, IFNGR1, IFRD1, IFT57, IGBP1, IGF1R, IGF2BP2, IGF2BP3, IGFBP5, IGSF8, IKBKE, IKBKG, IL10RB, IL12A, IL13RA1, IL16, IL17RB, IL17RC, IL1RAP, IL7R, INTS11, INTS7, IPPK, IQGAP1, IRAK1, IRAK2, IRAK4, IRF3, IRS1, ISG15, ISG20, ITGA4, ITGA6, ITGA7, ITGB3, ITPK1, ITPR3, ITPRIPL2, IVNS1ABP, JAG1, JAG2, JMY, JOSD1, JUN, JUNB, KALRN, KANK2, KARS1, KATNB1, KBTBD2, KCNIP2, KDM4B, KEL, KHNYN, KIF11, KIF14, KIF15, KIF21B, KIF2A, KIF5B, KIFAP3, KLF10, KLF11, KLF12, KLF13, KLF7, KLHL24, KLHL7, KLRG1, KMT2A, KNTC1, KPNA1, KPTN, KRT18, KY, LAMB1, LAPTM4B, LARGE1, LARS1, LARS2, LATS1, LCAT, LDAF1, LDHA, LDLR, LDLRAD3, LEF1, LEPROT, LGALS3, LGALS3BP, LGMN, LIAS, LIG1, LIMA1, LIMCH1, LIMS2, LIN37, LIN54, LITAF, LMBRD1, LMNA, LOC728392, LONP1, LPAR2, LPL, LPXN, LRCH1, LRIG1, LRP5, LRRC40, LSM14B, LTA4H, LTB4R, LYN, LYPLA1, LYPLA2, LYST, M6PR, MAD1L1, MAF, MAFF, MAGED1, MAL, MALT1, MAML1, MAOA, MAP2K2, MAP2K3, MAP2K4, MAP3K12, MAP3K2, MAP3K20, MAP3K3, MAPK10, MAPK14, MAPK3, MAPK8IP3, MAPK9, MAPRE3, MAT1A, MATN4, MBOAT1, MCAM, MCL1, MCM2, MCM3, MCM4, MCM5, MCM6, MCM7, MDFI, MED22, MED23, MED6, MEGF6, MEIS1, MELK, MELTF, METRNL, METTL14, METTL25B, MEX3D, MFN2, MGAT4B, MGLL, MGST2, MGST3, MICA, MID1, MIF, MINK1, MINPP1, MLH3, MLXIP, MOGS, MORC4, MPHOSPH6, MPP1, MPZL1, MRE11, MRGBP, MRPL22, MRPL23, MRPL52, MRPS25, MRTO4, MSH3, MSI2, MSMO1, MST1, MTCH1, MTF2, MTIF3, MTOR, MTX2, MYB, MYBL1, MYC, MYD88, MYEF2, NAA15, NAA50, NAP1L3, NAP1L4, NARF, NASP, NAXD, NBAS, NCAPD2, NCAPD3, NCAPH2, NCK2, NCLN, NDC80, NDEL1, NDN, NDRG3, NDUFA2, NDUFA9, NDUFB5, NDUFC1, NDUFS1, NDUFS4, NDUFS6, NDUFS8, NDUFV2, NEDD4L, NEIL3, NEK2, NEK3, NEK6, NEO1, NES, NEU1, NEURL4, NF1, NFAT5, NFATC1, NFIB, NFIL3, NFKB1, NFKBIE, NHERF1, NHERF2, NHP2, NIBAN1, NICOL1, NIM1K, NINJ1, NKX3-2, NLK, NLN, NME1-NME2, NOAZFP, NOD2, NOL7, NOTCH2, NOVA1, NPC1, NPEPPS, NPM1, NPR2, NPR3, NR1D2, NR1H3, NR2F2, NR3C1, NRAS, NRGN, NRIP1, NSD2, NT5E, NTAN1, NUBP1, NUCKS1, NUF2, NUP107, NUP188, NUP37, NUP54, NUP58, NUP62, NUP85, NXF3, OAF, OBSL1, OCLN, OGFRL1, OLA1, OLIG2, OPN3, ORAI2, ORC4, ORC6, OS9, OSBP2, OTUD5, OXSR1, P2RX6, PA2G4, PABPC1, PABPN1, PAFAH1B1, PAFAH1B3, PAICS, PAIP2, PAK2, PAK5, PARD3, PARL, PARP1, PARP10, PARP14, PARP9, PCDH9, PCLAF, PCOLCE2, PCSK6, PCYT1B, PDCD10, PDCD7, PDE7A, PDGFA, PDGFD, PDGFRA, PDIA5, PDK1, PDLIM5, PDPK1, PEA15, PELI2, PELO, PER3, PERP, PES1, PEX1, PEX12, PEX6, PFKM, PFKP, PFN1, PFN2, PGK1, PHACTR1, PHACTR4, PHB1, PHGDH, PHKA1, PHKG2, PHLDA1, PIAS1, PIAS4, PIGA, PIGB, PIGY, PIK3C2A, PIK3CA, PIK3CB, PIK3CD, PIK3R1, PIK3R2, PIM1, PIM2, PIN1, PIP4K2A, PIR, PITPNB, PKIA, PKNOX1, PLA2G4B, PLAAT3, PLAT, PLAUR, PLCG1, PLCL1, PLD3, PLGRKT, PLK2, PLK4, PLOD3, PLPP3, PLSCR1, PLTP, PLXNA1, PLXNA3, PLXNC1, PMF1, PNN, PNPLA3, PNPT1, PODXL2, POLD2, POLD4, POLI, POLR2C, POLR2F, POLR2G, POLR2J, POLR3D, POP1, POP4, POR, POU4F1, PPARD, PPID, PPIF, PPIH, PPM1A, PPM1B, PPME1, PPP1CB, PPP1R11, PPP2R1A, PPP2R1B, PPP4R1, PRDX1, PRDX2, PRDX6, PRICKLE1, PRIM1, PRKAA1, PRKACA, PRKACB, PRKAG1, PRKAG2, PRKAR2A, PRKAR2B, PRKCA, PRKRA, PRKRIP1, PRMT6, PRMT7, PRPF8, PRPSAP1, PRRC2C, PRTG, PRXL2A, PSAP, PSD3, PSMA2, PSMA3, PSMA5, PSMA7, PSMB2, PSMB4, PSMB5, PSMB8, PSMC1, PSMC3, PSMC4, PSMC6, PSMD10, PSMD12, PSMD13, PSMD6, PSMD7, PSMD9, PSME1, PSME2, PSMF1, PSPH, PTCD1, PTGDS, PTK2B, PTP4A3, PTPA, PTPN11, PTPN14, PTPN18, PTPN2, PTPRA, PTPRM, PTPRZ1, PTTG1IP, PUDP, PUM3, PURB, PUS1, PXDN, PXN, PYGL, RAB11A, RAB13, RAB35, RAB5B, RAD50, RAD51AP1, RAD51C, RAD51D, RAD54B, RAD54L, RAF1, RAI14, RAN, RANBP2, RAP1A, RAP1B, RARRES2, RASGRP1, RBBP7, RBL2, RBM28, RBM34, RBM4B, RBMS1, RBX1, RCC1, RCOR3, RDH10, REEP6, REL, REPS2, RESF1, RFC3, RFK, RFXANK, RGR, RGS16, RGS17, RGS2, RGS3, RGS5, RHEB, RHOA, RHOB, RHOG, RHOT2, RHOU, RIC8A, RIN3, RIPK1, RIT1, RNF122, RNF123, RNF125, RNF138, RNF144B, RNF19A, RNF213, RNF7, RNPS1, ROBO1, RPA1, RPF2, RPL12, RPL19, RPL27A, RPL28, RPL37, RPL37A, RPL7, RPL9, RPN2, RPS12, RPS14, RPS2, RPS20, RPS24, RPS27, RPS27A, RPS27L, RPS29, RPS6KA1, RPS6KA5, RPS6KB2, RPS9, RPSA, RPTOR, RRAGC, RRAS, RRBP1, RRM1, RRP1, RSRP1, RTN4, RUFY1, RUNDC1, RYBP, S100A10, S100A6, S100B, SAFB2, SALL3, SAMD4A, SAMHD1, SAP30L, SAR1A, SASH1, SAT1, SBF2, SBK1, SCAND1, SCN1B, SDCBP2, SDHC, SDHD, SEC14L1, SEC24A, SEC62, SELENBP1, SELENOH, SEMA3A, SEMA4A, SEMA4C, SEMA5A, SEMA7A, SENP2, SEPHS1, SERBP1, SERINC5, SERPINA3, SERPINB8, SERTAD1, SFT2D1, SGCD, SGSH, SH2B3, SH3BP1, SH3BP4, SH3GL3, SHC1, SHC3, SHMT2, SHROOM3, SIKE1, SIN3B, SIPA1L2, SKP1, SKP2, SLBP, SLC16A1, SLC19A2, SLC1A3, SLC20A1, SLC22A15, SLC25A12, SLC25A23, SLC25A46, SLC26A4, SLC26A6, SLC29A2, SLC2A3, SLC30A1, SLC31A2, SLC35A2, SLC35A3, SLC35B1, SLC37A1, SLC39A6, SLC43A3, SLC7A11, SLC7A5, SLC7A6OS, SLC9A8, SMAD3, SMAGP, SMARCC2, SMC3, SMCHD1, SMO, SMPDL3B, SMTN, SMUG1, SMURF2, SNAI1, SNAP23, SNRNP25, SNRPB, SNRPF, SNRPG, SNTA1, SNTB1, SNX1, SNX10, SNX2, SNX4, SOCS3, SOD2, SORBS2, SORBS3, SORD, SORL1, SOX13, SP1, SPATS2L, SPECC1L, SPINT1, SPON2, SPP1, SPPL2A, SPTAN1, SQLE, SRC, SRGAP2, SRM, SRSF1, SRSF3, SS18, SSBP1, SSNA1, SSRP1, STAMBP, STARD3, STAT6, STEAP1, STK17B, STK38L, STK4, STOM, STRADB, STRBP, STRN3, STT3A, STX16, STX18, STXBP1, SULF2, SULT1A1, SUMO2, SUN1, SUPT3H, SYNE1, SYNGR1, SYT11, TACC3, TAF15, TAF3, TAF5, TALDO1, TAOK3, TAP1, TARDBP, TBC1D1, TBC1D17, TBK1, TBL2, TBL3, TBX15, TCAF1, TCEA1, TCEANC, TCF25, TCF3, TCF7, TCP1, TEAD4, TENT4A, TENT4B, TENT5A, TET1, TFAP2E, TFCP2L1, TFDP1, TFE3, TFR2, TFRC, TGFB1I1, TGFB2, TGFB3, TGFBR1, TGFBR2, THBS1, THBS2, THOP1, THUMPD2, THUMPD3, TIA1, TIAL1, TIAM1, TIGAR, TIGD3, TIMM50, TIMM8A, TIMP1, TIPARP, TIPIN, TK1, TKT, TLE4, TLN2, TM4SF1, TMC6, TMEM131L, TMEM154, TMEM158, TMEM161A, TMEM229B, TMEM44, TMEM45A, TMPO, TMSB4X, TNFRSF10B, TNFRSF11A, TNFRSF14, TNFRSF25, TNFSF9, TNPO1, TOMM40, TONSL, TOP2A, TOP2B, TP53, TP53BP2, TPD52L1, TPM1, TPM3, TPST1, TRADD, TRAF1, TRAF3IP2, TRAF4, TRAF6, TRAPPC1, TRAPPC10, TRAPPC5, TRAPPC8, TRIAP1, TRIB3, TRIM14, TRIM2, TRIM23, TRIM35, TRIM6, TRIP13, TRMT61A, TRNT1, TRO, TRPM2, TRPS1, TSC2, TSG101, TSPAN13, TSPAN5, TSPAN6, TTC39A, TTF2, TTK, TTLL12, TTLL3, TUBA1B, TUBA4A, TUBA8, TUBB2A, TUBB4A, TUBB4B, TUBB6, TUBG1, TUBGCP2, TUFT1, TWF1, TWF2, TXN2, TXNIP, TYMP, TYR, TYRP1, UACA, UAP1, UAP1L1, UBA3, UBA52, UBA7, UBE2B, UBE2C, UBE2D3, UBE2E1, UBE2E2, UBE2I, UBE2K, UBE2L3, UBE2L6, UBE2NL, UBE2S, UBE2T, UBE4B, UBXN4, UCK2, UCP3, UGP2, UHRF1, ULBP2, ULK2, UNC93B1, UQCRB, UQCRHL, USF2, USO1, USP11, USP39, USP47, USP53, USP8, USP9X, VAMP1, VAMP4, VAPB, VARS1, VAT1, VCAN, VCP, VDAC2, VDR, VEGFA, VIM, VPS37C, VPS37D, WARS1, WASHC3, WDR45, WDR74, WWC3, XPO1, YAP1, YARS1, YBX1, YEATS4, YTHDC1, YWHAG, ZBTB7B, ZCCHC18, ZDHHC12, ZDHHC2, ZFP36, ZFP36L2, ZHX3, ZMYM2, ZMYM6, ZMYND8, ZNF189, ZNF236, ZNF292, ZNF354A, ZNF365, ZNF367, ZNF415, ZNF507, ZNF521, ZNF595, ZNF667, ZNF770, ZNF804A, ZNF823, ZNRF3, ZSCAN18, ZUP1

Column: NIHMS882515-supplement-Supp_Table_4.xlsx-GSEA_Genesets_Analyzed-LRPPRC
Caption: to annotate differentially enriched biological pathways (Fig. 2b, c, Extended Data Fig. 4, and **Supplementary Table 4a–f**)
Genes (1524): ABCA8, ABCB6, ABCD3, ABCE1, ABCF2, ABHD3, ACAD10, ACADM, ACBD6, ACER2, ACLY, ACOX1, ACP1, ACP5, ACSL3, ACSM3, ACTN1, ACTR2, ACTR3, ACTR3B, ACY1, ADAM15, ADAM17, ADAM23, ADAR, ADARB1, ADCY8, ADISSP, ADM, ADORA2B, ADRA2B, ADSS1, AGFG1, AGPAT1, AGPAT5, AHCTF1, AHCYL2, AHNAK, AIFM1, AIG1, AIMP1, AK4, AKAP12, AKAP9, AKR1A1, AKT1, AKTIP, ALCAM, ALDH3B1, ALDH4A1, ALDH5A1, ALDH6A1, ALG9, AMOT, AMT, AMY2B, ANAPC1, ANAPC11, ANAPC5, ANG, ANGPTL2, ANGPTL4, ANKEF1, ANKRD33B, ANLN, ANXA1, ANXA2, ANXA6, AP2S1, AP3S1, AP4B1, APBA3, APBB1, APOBEC3B, APOE, APRT, AQP6, ARAP1, ARF4, ARFGAP3, ARG2, ARHGAP1, ARHGEF1, ARHGEF10L, ARHGEF6, ARL2BP, ARRB1, ARRB2, ARSJ, ASAP3, ASB7, ASB9, ASL, ASNS, ASPH, ASPM, ATF1, ATF3, ATM, ATOX1, ATP1B1, ATP1B3, ATP2A3, ATP5F1A, ATP5F1E, ATP5IF1, ATP6V1E1, ATP6V1F, ATR, ATRN, ATRX, AURKA, AURKB, AUTS2, B4GALT1, B4GALT6, BACC1, BACE1, BAIAP2, BAX, BBC3, BBS9, BCKDHA, BCL10, BCL2, BCS1L, BDH1, BEX2, BHLHE40, BICRAL, BID, BLVRB, BMP1, BMPR1B, BNIP1, BNIP3, BORA, BPGM, BPNT2, BPTF, BRAF, BRD2, BRSK1, BST1, BTBD3, BTF3, BTG1, BTG2, BTN3A3, BUB1, BUB3, BUD31, BZW2, C19orf53, C1orf21, C2CD2, C2CD2L, C5orf34, CACYBP, CALD1, CALM2, CALU, CAMSAP2, CANT1, CANX, CAPN3, CAPN7, CAPZA2, CASP3, CASP4, CASP8, CASP8AP2, CASP9, CAT, CBLL1, CBS, CBX4, CCDC6, CCDC85C, CCN1, CCN2, CCNB1, CCNB2, CCND1, CCNE1, CCNE2, CCNG1, CCNG2, CCNT2, CCPG1, CCT2, CD302, CD46, CD47, CD59, CD9, CDC123, CDC23, CDC25A, CDC27, CDC37, CDC42, CDC42BPB, CDC42BPG, CDC42EP1, CDC42EP4, CDC42EP5, CDC5L, CDC6, CDH11, CDH13, CDIP1, CDK1, CDK14, CDK4, CDKN1A, CDKN1B, CDKN1C, CDKN2A, CDKN3, CDT1, CEBPD, CELF1, CENPN, CENPU, CEP290, CEP57, CEP85, CETN2, CFAP20DC, CFLAR, CHAF1B, CHEK1, CHI3L2, CHKA, CHST10, CHST11, CHST2, CHURC1, CIART, CITED1, CKAP4, CKAP5, CKLF, CKS1B, CLASP1, CLGN, CLIC4, CLK3, CLN3, CLN5, CLTA, CLTB, CNN2, CNNM4, COL11A1, COL15A1, COL27A1, COL3A1, COL4A5, COL6A1, COQ8A, CORO2B, COX10, COX11, COX18, COX7B, COX7C, COX8A, CPD, CPM, CPT1C, CPT2, CREB1, CREB3, CREBBP, CREBZF, CREM, CRIP1, CRISPLD1, CRYAB, CRYL1, CSF1, CSGALNACT1, CSGALNACT2, CSK, CSNK1D, CSNK1G3, CSNK2A2, CSPG5, CSRP1, CTAG2, CTBP2, CTDSPL, CTH, CTHRC1, CTNNA1, CTNNB1, CTSC, CTSF, CTSL, CUL5, CUX1, CX3CL1, CYB561D1, CYB5B, CYCS, CYFIP1, CYP2R1, DAB2IP, DACH2, DAPK3, DAXX, DBI, DBNDD2, DCK, DCLRE1B, DCT, DCTD, DCX, DCXR, DDHD2, DDIT4, DDX39B, DDX3X, DDX54, DEPTOR, DFFA, DGKG, DHCR24, DHFR, DHPS, DHX15, DHX38, DIAPH1, DIPK1B, DIPK2A, DLG3, DMC1, DNA2, DNAJA1, DNAJB9, DNAJC6, DNAJC9, DNALI1, DNMT1, DNMT3A, DNPH1, DOCK10, DOCK5, DOCK9, DOLPP1, DOP1A, DPF3, DPM1, DRAM1, DSC2, DSCC1, DSG2, DTNB, DUSP16, DUSP22, DUSP5, DUSP6, DUSP9, DYNLL1, DYNLT3, DYRK1A, DYRK2, E2F5, EBP, ECI1, EDRF1, EEA1, EEF1E1, EFCAB14, EFHC1, EFTUD2, EGLN1, EGR1, EHBP1L1, EHD1, EHD4, EHHADH, EIF2AK4, EIF2B4, EIF2S1, EIF3A, EIF3B, EIF3D, EIF3F, EIF3G, EIF3H, EIF3I, EIF4B, EIF4EBP1, ELF1, ELL, ELOB, ELOC, EMC1, EMD, EME1, EMP1, EMP3, ENC1, ENDOG, ENG, ENO2, EPOP, EPS15, EPS8, ERBB3, ERCC1, ERCC3, ERCC5, ERG28, ERGIC3, ERN1, ERP29, ERRFI1, ESPL1, ETF1, ETS1, EVI2A, EVI5, EVL, EVPL, EXOC6B, EXOSC10, EXOSC2, EXOSC9, EXPH5, EYA1, EZH2, FABP5, FAF1, FAM13B, FAM168A, FANCA, FANCG, FASN, FAU, FBP1, FBXO3, FEN1, FEZ1, FEZ2, FGD4, FGF12, FGF7, FHIT, FIBIN, FLAD1, FLT3LG, FLVCR2, FMO5, FN1, FNBP1, FOS, FOXM1, FRS2, FSTL5, FTL, FUCA2, FXN, FYB1, FZD1, FZD2, FZD3, FZD8, G6PD, GAA, GAB2, GABARAPL2, GABPB1, GADD45B, GAL, GAL3ST1, GALNT18, GALNT2, GALNT3, GALT, GART, GBE1, GCHFR, GCSH, GDI2, GDPD1, GFPT1, GFUS, GINS2, GIT2, GJA1, GJB2, GLDC, GLG1, GLRX, GLRX2, GLUD1, GLYR1, GMNN, GNA12, GNA13, GNAI1, GNAL, GNAQ, GNB1, GNB3, GNB4, GNG10, GNG11, GNG4, GNL3, GNPAT, GOLGA2, GOLGA4, GOSR1, GPAA1, GPAT4, GPATCH2, GPR135, GPX1, GRB14, GRB2, GSDME, GSE1, GSR, GSTM1, GSTM2, GSTM3, GTF2H2, GTF3C1, GTF3C2, GTPBP1, GUSB, GYS1, GZF1, H1-0, H2AC6, H2AX, H2BC13, H2BC5, H2BC9, H3-3B, H3C11, H3C12, H3C7, H3C8, H4C13, H4C5, HACE1, HADH, HAUS2, HBEGF, HBP1, HCLS1, HDAC1, HDAC3, HDAC7, HDAC9, HDGFL3, HDLBP, HEXB, HEXIM2, HEY2, HIBADH, HIP1, HIPK2, HIVEP2, HLA-DMB, HLA-DRA, HMGA1, HMGB1, HMGXB4, HMOX1, HNMT, HNRNPDL, HNRNPK, HOMER2, HOMER3, HOXD9, HPS4, HRAS, HSD17B11, HSP90AA1, HSP90B1, HSPA4L, HSPA5, HSPA8, HSPB1, HSPBAP1, HSPD1, HSPE1, HYLS1, IBTK, ICAM3, ID2, ID3, IDH2, IDH3B, IDI1, IFI30, IFIT1, IFITM1, IFNAR1, IFT74, IGBP1, IGF1R, IGF2BP3, IGFBP2, IGFBP4, IGFBP5, IGFBP7, IGSF3, IKZF4, IL12RB2, IL7R, INCENP, INPP1, IRF7, ISG20, ITGB8, ITPKA, ITPKB, ITPR1, ITPR2, ITSN1, JADE1, JAG2, JAK1, JAK2, JMJD1C, JMY, JUN, JUND, KAT6A, KATNA1, KATNBL1, KAZN, KCNAB3, KCNE4, KCNIP2, KCNJ14, KCNMB4, KCNN4, KCTD5, KCTD9, KDELR2, KDELR3, KGD4, KHSRP, KIDINS220, KIF11, KIF2C, KIF5A, KLC1, KLF12, KLF6, KLRG1, KNSTRN, KNTC1, KPNB1, KRT10, LAMB1, LAPTM5, LARS2, LASP1, LATS1, LATS2, LDB1, LDHA, LDHB, LEPROTL1, LGALS1, LGALS3BP, LGALS8, LIG1, LIMCH1, LIPA, LLPH, LMBRD1, LMNA, LNPEP, LONP1, LONP2, LOX, LPL, LPXN, LRATD2, LRFN4, LRP1, LRP2, LRP4, LRPAP1, LRRC8B, LRRCC1, LSM14A, LST1, LTB4R2, LTBP1, LY6E, LYN, LYRM1, LYRM9, LYST, LZTR1, M6PR, MACF1, MACROD1, MACROH2A1, MAD1L1, MAFG, MAGED1, MAGOH, MAML2, MAN1C1, MAN2A2, MANF, MANSC1, MAOA, MAP1B, MAP1S, MAP2K1, MAP2K4, MAP2K5, MAP2K6, MAP2K7, MAP3K20, MAP4K1, MAP6, MAPK10, MAPK11, MAPK14, MAPK3, MAPK8, MAPK9, MAPT, MAX, MBTPS1, MCM4, MCM5, MCM6, MCM7, MCM8, MCOLN2, MDFI, MDH2, MDK, MDM2, ME2, MED11, MED17, MED22, MEF2D, MEIS1, MEST, MET, METTL4, METTL9, MFAP1, MGAT2, MGAT4B, MGRN1, MGST1, MIA3, MIF, MINDY1, MIS18BP1, MITF, MKI67, MKNK2, MLF1, MLLT1, MLST8, MMP11, MMP2, MMUT, MNT, MOCS3, MOGS, MORC4, MOSPD1, MPHOSPH9, MPP2, MRPL4, MRPL47, MRPL50, MSI2, MSN, MSRA, MT1E, MTA1, MTAP, MTHFD1, MTMR2, MTOR, MTSS1, MTX2, MVD, MX1, MXD1, MYB, MYC, MYCBP, MYDGF, MYL6, MYO5A, MYOT, NAB2, NAMPT, NAPA, NAT1, NBL1, NBN, NCDN, NCK1, NCK2, NCOA2, NCOA3, NDC80, NDRG1, NDUFA13, NDUFA9, NDUFB6, NDUFB9, NDUFS8, NDUFV1, NDUFV3, NECTIN1, NECTIN2, NECTIN3, NEIL2, NEK2, NEK4, NET1, NF1, NFIA, NFIL3, NFKB1, NFKBIA, NFKBIZ, NGFR, NHSL1, NIPBL, NKTR, NMB, NME1, NOD2, NOP10, NOP14, NPAS3, NPC1, NPHP1, NPLOC4, NPR3, NR2C2, NR2F2, NR3C1, NR4A2, NR4A3, NRG2, NRP1, NRP2, NSD2, NSG1, NUBP1, NUCB1, NUDT21, NUDT7, NUP133, NUP214, NUP54, NUP62, NUP88, NUSAP1, NXN, OAZ2, OCEL1, OFD1, OLIG1, OLIG2, ORC5, ORMDL1, OSBPL11, OSTM1, OXSM, P4HA1, P4HA2, PABPC1, PACRGL, PAIP2, PAK1, PAK2, PAK3, PALMD, PARD6B, PARK7, PARP2, PBXIP1, PCBP1, PCBP2, PCBP4, PCDH11X, PCDH18, PCK2, PCNA, PCNP, PCNX1, PDCD4, PDE4B, PDE4DIP, PDE7B, PDGFA, PDGFD, PDGFRA, PDHA1, PDLIM4, PDPK1, PEA15, PEBP1, PEG10, PELI1, PEMT, PER3, PERP, PEX3, PEX39, PFAS, PFDN4, PFDN5, PFN2, PGAM1, PGRMC2, PHB2, PHF1, PHF3, PHGDH, PHIP, PHKB, PHKG2, PHLDA1, PHLDA2, PHPT1, PHYH, PI4KA, PI4KB, PIF1, PIGA, PIGL, PIGV, PIGZ, PIK3CA, PIK3CB, PIK3CD, PIK3IP1, PIK3R1, PIK3R3, PIK3R4, PIM2, PIN1, PINK1, PIR, PKD2, PLA2G4A, PLA2G4B, PLAGL2, PLCB1, PLCB3, PLCB4, PLCG1, PLEKHO2, PLK1, PLK2, PLOD2, PLPP3, PMAIP1, PMEPA1, PML, PMM1, PMP22, PMVK, PNP, PNPLA2, PNRC1, POLD1, POLDIP2, POLE, POLR2B, POLR2H, POLR2K, POLR3A, POM121, PPARA, PPARD, PPAT, PPFIA4, PPIA, PPIF, PPM1A, PPM1L, PPP1CB, PPP1R12A, PPP1R15A, PPP2R1B, PPP2R5C, PPP2R5D, PPP3CB, PPP3R1, PPT2, PRDX1, PRDX5, PREB, PRICKLE1, PRIM1, PRKAB1, PRKACB, PRKAR1A, PRKAR2B, PRKCA, PRKCD, PRKD1, PRMT1, PRMT2IP, PROCR, PROS1, PRPSAP1, PRRC2C, PRSS23, PSEN1, PSIP1, PSMA1, PSMB1, PSMB5, PSMB6, PSMB9, PSMC1, PSMC2, PSMC3, PSMC4, PSMC5, PSMD10, PSMD11, PSME1, PSME2, PTBP2, PTDSS2, PTK2, PTMA, PTMS, PTPN1, PTPN12, PTPN18, PTPRCAP, PTPRE, PTPRM, PTRH2, PTS, PXDN, PXMP4, PYCR1, QRSL1, QSER1, QTMAN, RAB20, RAB31, RAB34, RAB3A, RAB3GAP2, RAB4A, RAB5IF, RABAC1, RABEPK, RABGAP1L, RABIF, RAC1, RAD50, RAD51AP1, RAD52, RAD54B, RAD54L, RAF1, RAI14, RALBP1, RALGDS, RALY, RAMP1, RAN, RANBP1, RAP2A, RARA, RARRES1, RB1, RBBP4, RBFOX1, RBL1, RBM12B, RBM14, RBM39, RBMS1, RCAN2, RCC1, RCOR3, RECK, RECQL5, REEP3, RELB, REV1, REXO2, RFC3, RFC4, RFXAP, RGS14, RGS17, RGS5, RHOA, RIC8A, RICTOR, RIPK1, RIPOR1, RIT1, RMI1, RNF123, RNF13, RNF144A, RNF145, RNF185, RNF38, RNF6, ROCK2, RPF2, RPGRIP1L, RPL12, RPL13, RPL13A, RPL17, RPL28, RPL37A, RPL38, RPL5, RPL7A, RPL8, RPLP0, RPS10, RPS27A, RPS3, RPS6KA3, RPS7, RPS8, RPS9, RPSA, RPUSD2, RRAGA, RRAGD, RRM1, RRM2, RRP1B, RSF1, RUNX1, RUVBL2, RXRA, S100B, SALL2, SAMHD1, SAT1, SATB1, SBK1, SCAMP2, SCAMP4, SCAND1, SCCPDH, SCD, SCIN, SCN1B, SCPEP1, SDHB, SEC11C, SEC16A, SEC23B, SEC24A, SEC24C, SECISBP2, SELENOI, SELENOP, SEMA3C, SEMA4B, SEMA7A, SEPHS1, SERF2, SERINC2, SERPINE2, SERTAD1, SESN1, SESN2, SETD5, SF3A2, SFRP1, SGCE, SGK1, SGPL1, SH2B2, SH3YL1, SHC1, SHC3, SHISA5, SHMT1, SHOC2, SHROOM3, SIK1, SIK2, SIPA1, SIPA1L1, SIPA1L3, SIRPA, SKAP2, SKP1, SKP2, SLC12A2, SLC12A4, SLC16A1, SLC18B1, SLC1A4, SLC20A1, SLC20A2, SLC22A23, SLC22A4, SLC25A13, SLC25A19, SLC25A3, SLC25A44, SLC2A1, SLC2A3, SLC30A1, SLC33A1, SLC39A14, SLC6A6, SLC6A9, SLC7A1, SLC7A5, SLC7A8, SLC9A1, SLIT2, SLU7, SMAD2, SMAD3, SMAD7, SMARCC1, SMARCD3, SMC1A, SMC3, SMC4, SMG1, SMG6, SMG7, SMIM12, SMIM14, SMURF1, SMURF2, SNAPC1, SNCAIP, SNRNP27, SNRPA1, SNRPD1, SNRPE, SNRPF, SNX10, SNX17, SOCS3, SOD2, SORBS1, SORBS2, SORL1, SOS1, SOS2, SP1, SPAG16, SPARC, SPATS2, SPC25, SPDL1, SPEF2, SPHK1, SPINT1, SPON1, SPP1, SPPL2A, SPRED1, SPRY1, SPTBN1, SQSTM1, SRGAP1, SRGAP2, SRM, SRPK2, SRPK3, SRSF1, SRSF2, SRSF7, SRSF8, SSB, ST13, ST18, ST3GAL1, ST3GAL6, ST6GAL1, ST6GALNAC5, STARD10, STAT1, STAT2, STAT3, STBD1, STK17A, STK38L, STK4, STRA6, STX2, SUB1, SUGT1, SUMO3, SUN2, SUPT4H1, SUPT7L, SVIL, SYT11, TACC3, TAF4, TAF9, TAGLN, TAOK1, TAOK2, TAOK3, TAP1, TARBP2, TARDBP, TAS2R13, TAX1BP1, TBC1D24, TBC1D9, TBL3, TBX2, TCEAL1, TCF7, TCF7L1, TET1, TFAP2E, TFCP2, TFDP1, TFPT, TFR2, TGFA, TGFB1I1, TGFB2, TGFBR2, TGIF2, THBS1, THBS2, THOC5, THRAP3, THY1, TIAM1, TIGAR, TIMM10, TIMM13, TIMP1, TJP2, TK1, TK2, TLN2, TM9SF4, TMA16, TMBIM6, TMC6, TMCO1, TMED9, TMEM108, TMEM117, TMEM126A, TMEM185A, TMEM243, TMEM263, TMEM268, TMEM39A, TMEM63A, TMEM87A, TMF1, TMPO, TMSB4X, TNFAIP3, TNFRSF12A, TNFRSF1A, TNFRSF21, TNFSF10, TNIP1, TNPO1, TNPO3, TONSL, TOP1, TOR3A, TP53BP2, TP73, TPD52L1, TPM1, TPM2, TRAF4, TRAF5, TRAF6, TRAPPC13, TRAPPC9, TREX1, TRIB3, TRIL, TRIM13, TRIM23, TRIM25, TRIM27, TRIP13, TRIP6, TRMT13, TRPS1, TSC2, TSC22D1, TSC22D3, TSG101, TSPAN13, TSPAN9, TTC38, TTK, TUBB4A, TUBB4B, TUFM, TUG1, TWF1, TXNL4A, TYMP, TYR, UAP1, UBA1, UBE2A, UBE2D1, UBE2E1, UBE2H, UBE2L3, UBE2L6, UBE2S, UBL4A, UCK1, UCN, UCP3, UFL1, UGDH, UGP2, UHMK1, UNC13B, UNG, UPF2, URB2, UROS, USP14, USP16, USP2, USP34, USP8, UTP3, VAMP2, VAMP8, VAPA, VCL, VDAC1, VEZF1, VIM, VLDLR, VMP1, VWA5A, WASF2, WBP2, WDR81, WEE1, WSB2, XK, XPA, XPO1, YBX2, YBX3, YEATS2, YES1, YIPF6, YKT6, YWHAB, YWHAG, YWHAH, YWHAZ, ZBTB17, ZBTB18, ZBTB20, ZBTB7A, ZC3H13, ZCCHC24, ZCCHC3, ZDHHC7, ZEB1, ZER1, ZFP62, ZFP69B, ZFYVE9, ZMIZ1, ZNF135, ZNF148, ZNF177, ZNF197, ZNF207, ZNF217, ZNF350, ZNF358, ZNF425, ZNF44, ZNF45, ZNF518A, ZNF675, ZNF787, ZNF83, ZNF92, ZSCAN29, ZWINT, ZYX
